Paper: PMC9459432
Source: Rummagene, which extracts columns of genes from supplementary tables. Genes are given as human symbols even where the study used another organism, and not in the table's order.

Column: mmc3.xls-table_3-Correlated_Gene
Caption: Supplementary File 3.xlss
Genes (1084): AAR2, ABCC8, ABCF3, ABHD10, ACACA, ACAD9, ACAT1, ACAT2, ACBD6, ACLY, ACOT7, ACP1, ACP7, ACSS2, ACTL6A, ACTL8, ACTR5, ADA, ADAM11, ADCK2, ADCY3, ADD2, ADIPOR2, ADRA2B, AGBL5, AGO2, AHCY, AIF1L, AIFM1, AKR1B1, AKR1C4, AKR1C8, AKT2, ALG3, ALG8, ALKAL1, ALKBH6, ALPI, ANKRD13B, ANKRD27, ANKRD33, ANO7, AOC2, AP1M2, AP3M2, APEX2, APLP1, APOBEC1, APOO, AQP11, ARHGAP11A, ARHGAP11B, ARHGAP33, ARHGDIG, ARHGEF39, ARID3A, ARID3B, ARMC7, ARTN, ASAP2, ASF1B, ASNS, ASPNAT, ASPSCR1, ATAD2, ATAD5, ATOH7, ATP11B, ATP13A3, ATP4A, ATP6V0E2, ATXN7L3, AUNIP, AURKA, AURKB, B3GNT5, B4GALT4, BAGE, BAIAP2L1, BAIAP2L2, BARX1, BCCIP, BCL2L12, BDH1, BEND3, BICDL1, BIRC5, BLM, BLTP3A, BMP8B, BOLA3, BORA, BRAF, BRCA1, BRI3BP, BRIX1, BRSK2, BUB1, BUB1B, C1QL1, CABLES2, CACNA1B, CACNA1I, CACYBP, CAMK2N2, CAMKV, CAMSAP3, CAND2, CASKIN1, CATSPERG, CBS, CCDC136, CCDC137, CCDC142, CCDC150, CCDC167, CCDC22, CCDC51, CCDC86, CCNA2, CCNB1, CCNB2, CCNB3, CCNE2, CCNF, CCNP, CCT5, CCT7, CD320, CDAN1, CDC20, CDC25A, CDC25C, CDC34, CDC45, CDC6, CDC7, CDCA2, CDCA3, CDCA5, CDCA8, CDH24, CDK1, CDK16, CDK2, CDK5R1, CDK5RAP1, CDT1, CDYL, CEBPG, CECR2, CELF5, CENPA, CENPE, CENPF, CENPH, CENPI, CENPK, CENPM, CENPO, CENPX, CEP131, CEP152, CEP250, CEP55, CEP76, CEP85, CEP89, CEP97, CERS1, CFAP92, CHAC1, CHAC2, CHAF1A, CHAF1B, CHCHD6, CHEK1, CHEK2, CHRFAM7A, CHRNA5, CHRNB2, CHTF18, CIP2A, CKAP2L, CKMT1A, CLCN2, CLEC2L, CLN6, CLPP, CLPSL2, CLSPN, CMAS, CMSS1, CNIH2, CNOT11, COASY, COCH, COIL, COMMD4, COPRS, COPS6, COQ8B, COX17, COX5A, COX6B1, CPLX1, CPOX, CPSF3, CPSF4, CSE1L, CT45A1, CT45A2, CT45A3, CT45A5, CTNNBL1, CTPS1, CTU1, CYP1A1, DARS2, DAZAP1, DBF4, DBF4B, DBNDD1, DCUN1D1, DCUN1D5, DCXR, DDIAS, DDT, DDTL, DDX10, DDX27, DDX52, DEK, DEPDC1, DEPDC1B, DEUP1, DHODH, DHRS11, DHRS13, DHTKD1, DHX34, DKC1, DKKL1, DLAT, DLGAP3, DLGAP5, DLL3, DMRT1, DNA2, DNAH14, DNAJB11, DNAJC19, DNAJC2, DNAJC6, DNAJC9, DNMT3B, DONSON, DPF1, DPH2, DPM1, DPPA2, DPYSL5, DRG1, DSCC1, DSN1, DTD1, DTNBP1, DUS1L, DUS4L, DVL3, DYNLRB1, DYRK1B, E2F1, E2F2, E2F7, EBNA1BP2, EBP, ECE2, ECH1, ECT2, EDRF1, EEF1E1, EEFSEC, EFTUD2, EGLN2, EID2, EIF1AD, EIF2B5, EIF2S2, EIF3K, EIF4G1, EIF5B, ELAVL1, ELOVL2, EMD, EME1, EMG1, EMILIN3, ENHO, ENOSF1, ENTREP3, EPCAM, EPOP, ERAL1, ERCC6L, ESPL1, EXOSC2, EXOSC3, EXOSC5, EZH2, FAAP24, FAM131A, FAM133A, FAM199X, FAM20B, FAM217B, FAM50A, FANCA, FANCD2, FANCI, FANCL, FBL, FBXO27, FBXO45, FECH, FEN1, FEZF1, FGD1, FGF12, FGF8, FGFBP3, FGFR4, FH, FKBP4, FLAD1, FLVCR1, FN3K, FN3KRP, FOLH1, FOXD3, FOXE3, FOXK2, FOXM1, FOXRED2, FRG2, FXR1, FZD9, G6PD, GABRQ, GAGE12J, GAGE13, GAGE2A, GAGE2E, GAGE8, GAL, GALK1, GAMT, GAPDHS, GART, GAST, GBX1, GCAT, GCSH, GFPT1, GGCT, GGH, GH2, GINS1, GINS2, GINS4, GK5, GMNN, GMPS, GNAS, GNL2, GPATCH1, GPI, GPKOW, GPN2, GPR160, GPS1, GPX5, GRB14, GREB1L, GRIN2D, GSK3A, GSS, GSTM3, GTF2E1, GTPBP4, GTPBP8, GTSE1, GUCY2D, GXYLT1, H2AX, H2AZ1, HAP1, HASPIN, HAUS5, HAUS7, HDGFL2, HELLS, HES6, HGH1, HJURP, HMCES, HMGA1, HMGB3, HNRNPL, HPCA, HPRT1, HROB, HSD17B10, HSPA4, HSPD1, HSPE1, HTR1D, HTR3A, HYPK, IARS2, IFRD2, IGF2BP1, IGSF11, IGSF8, IMP4, IMPA2, INA, IQCB1, IQCC, IRAK1, ISY1, IZUMO1, JADE3, KAT2A, KCNC2, KCNG1, KCNG3, KCNJ4, KCNMB3, KCTD15, KHK, KHSRP, KIAA1549, KIAA1958, KIF11, KIF15, KIF18B, KIF1A, KIF21A, KIF22, KIF23, KIF2C, KIF4A, KIF4B, KIFC1, KLC2, KLHL23, KLK2, KLRG2, KMT2B, KMT5C, KNL1, KNSTRN, KPNA2, KPNB1, L2HGDH, LACTB2, LAGE3, LCN12, LDHB, LHX8, LIG3, LIN37, LIN7B, LONP1, LRFN1, LRFN3, LRP3, LRP8, LRPPRC, LRRC45, LRRC58, LRRC59, LRWD1, LSG1, LSM14A, LSM14B, LSM8, LSR, LSS, LZIC, MACIR, MAD2L2, MAGEA1, MAGEA3, MAGEB6, MAGEC1, MAGEF1, MAGOHB, MAIP1, MAN2A2, MANEAL, MAP3K10, MAP3K21, MAP4K2, MAP6D1, MAPDA, MAPK13, MAPK8IP1, MAPK8IP2, MAPRE1, MAST1, MASTL, MATCAP2, MBD4, MCF2L2, MCM10, MCM2, MCM6, MCM7, MCM8, MCOLN3, MCUR1, MED12L, MED29, MED8, MEIOC, MELK, MELTF, MERTK, MESP1, MFN1, MFSD2B, MIEN1, MIIP, MIS18A, MIX23, MKI67, MKRN3, MLF2, MNX1, MOCS3, MPHOSPH10, MPND, MPP3, MRE11, MRGBP, MRM1, MRPL12, MRPL3, MRPL30, MRPL36, MRPL38, MRPL4, MRPL47, MRPS12, MRPS15, MRPS26, MRTO4, MSH2, MSH6, MSI1, MSTO1, MTA3, MTFR2, MTHFD2, MTIF2, MTMR4, MYBL2, MYBPC3, MYEF2, MYO19, MZT1, MZT2A, NAA10, NAA50, NABP2, NADK2, NALF2, NANOGNB, NAT9, NAXE, NCAPD3, NCAPG, NCAPG2, NCAPH, NCBP2AS2, NCKIPSD, NDC80, NDUFAF8, NDUFS6, NECAB2, NECAB3, NEK2, NELFCD, NELFE, NEURL1, NFKBIB, NFS1, NHP2, NIPA1, NIT2, NKAIN1, NKAP, NKIRAS2, NKX2-3, NKX2-4, NLE1, NLK, NME1, NOL10, NOL11, NOL12, NOL7, NOP2, NOP56, NOP58, NPEPL1, NR1I2, NR6A1, NSDHL, NSUN5, NUDC, NUDT19, NUDT8, NUF2, NUMBL, NUP155, NUP210, NUP62CL, NUP85, NUSAP1, NUTM1, OIP5, ONECUT2, OPA1, ORC6, OSBP2, OSBPL11, OTUD7A, PABPC1L, PACC1, PAF1, PAFAH1B3, PAGE4, PAGR1, PAH, PAK1IP1, PAK4, PARL, PCCB, PCNA, PCSK1N, PCYT2, PDCD2L, PDCD5, PDCD7, PDIA5, PDRG1, PDSS1, PDXP, PELI3, PELP1, PEX5, PFDN4, PFDN6, PGAM5, PGAP2, PGD, PGP, PGRMC1, PHB1, PHKG2, PIF1, PIGU, PIGW, PIGX, PIMREG, PKLR, PKN1, PLAGL2, PLD3, PLEKHG4, PLEKHJ1, PLK1, PLK5, PNO1, PNPT1, POC1A, PODXL2, POFUT1, POLA2, POLD1, POLDIP2, POLE, POLQ, POLR1G, POLR2D, POLR2F, POLR2H, POLR2I, POLR2J, POLR3K, POMGNT2, POP4, POP7, PPAN, PPFIA3, PPIG, PPM1E, PPM1G, PPP1R3D, PPP2R1B, PRAME, PRAMEF4, PRAMEF6, PRAP1, PRC1, PRDM12, PRDM9, PREB, PRELID3A, PRELID3B, PRIM1, PRIM2, PRKCI, PROSER3, PRPF19, PRPF40B, PRPH, PRR11, PRR19, PRR22, PRRT4, PSEN2, PSENEN, PSMA7, PSMC3IP, PSMC4, PSMC5, PSMD12, PSMD2, PSMD6, PSMD8, PSME3, PSMG1, PSMG4, PSRC1, PTCD1, PTRH2, PTS, PYCR3, QPCTL, QTRT2, RAB3B, RAB5IF, RACGAP1, RAD18, RAD51, RAD51AP1, RAD51C, RAD51D, RAD54B, RAD54L, RAD9A, RAE1, RALY, RANBP1, RANBP9, RASGEF1C, RBBP7, RBBP8NL, RBL1, RBM17, RBM28, RBM38, RBM42, RBM45, RBP7, RCC1, RCCD1, RDM1, RECQL4, RELL2, RFC2, RFC4, RFNG, RGS9BP, RHNO1, RHPN2, RIMKLB, RINL, RIOK1, RIOX2, RIPPLY3, RNASE9, RNASEH1, RNASEH2A, RNF157, RNF208, RNF26, ROMO1, RPIA, RPN1, RPN2, RPP21, RPP25, RPP40, RPRD1B, RPS6KL1, RPUSD3, RRP1, RRP9, RTBDN, RTKN, RTL8A, RTN4R, RUMY1, RUMY2, RUMY4, RUSC1, RUVBL1, RUVBL2, RYR1, SAC3D1, SACK1D, SAE1, SAMD4B, SANBR, SAPCD2, SARS2, SASS6, SAXO5, SCAP, SCG3, SCN4A, SCN8A, SDHAF1, SDHAF3, SEC14L4, SEC61A2, SELENOV, SEM1, SENP2, SENP5, SEPTIN3, SF3B4, SFMBT1, SFXN4, SGO1, SGO2, SGTA, SHCBP1, SHKBP1, SHMT1, SHOC1, SHTN1, SIRT2, SKA1, SKA3, SKP2, SLC10A4, SLC12A5, SLC25A10, SLC25A13, SLC25A15, SLC25A19, SLC25A33, SLC25A39, SLC26A11, SLC26A6, SLC27A5, SLC29A2, SLC29A4, SLC30A3, SLC35B1, SLC35G1, SLC37A4, SLC39A3, SLC4A9, SLC5A6, SLC66A1, SLC7A10, SLC7A11, SLC8A2, SLF1, SMC1A, SMC1B, SMCO4, SMIM13, SMIM45, SMN1, SMPD4, SMYD5, SNAPC5, SNF8, SNRNP25, SNRPA, SNRPA1, SNRPC, SNRPD3, SNRPG, SNX4, SOWAHA, SPAG5, SPC24, SPC25, SPDL1, SPDYE3, SPICE1, SPINDOC, SPINT2, SPRN, SPSB2, SPTBN4, SRCIN1, SRM, SSB, SSRP1, STEEP1, STIL, STIP1, STK26, STMN1, STRADB, STRBP, STYK1, SULT4A1, SUPT5H, SUPT7L, SUPV3L1, SUV39H1, SUV39H2, SYCP2L, SYP, SYT13, TACC3, TAF4, TAF5L, TAFA4, TBC1D7, TBCB, TBCCD1, TBCE, TBKBP1, TBL1XR1, TCF15, TCF19, TEDC2, TESMIN, TEX15, TEX19, TFCP2L1, TFG, TFRC, THAP8, THOC5, THOP1, THUMPD3, TICRR, TIGD3, TIMCC, TIMELESS, TIMM10, TIMM17B, TIMM44, TIMM50, TIMM8A, TIPIN, TLCD4, TLX2, TLX3, TM7SF2, TMEM120B, TMEM145, TMEM147, TMEM151A, TMEM170B, TMEM177, TMEM179, TMEM201, TMEM41A, TMEM52, TMEM74B, TMEM97, TNNI3, TOMM40, TOMM70, TOP2A, TOPBP1, TP53I13, TPRA1, TPRKB, TPX2, TRA2B, TRAIP, TRIM28, TRIP13, TRMT10C, TRMT6, TROAP, TRPM2, TSEN34, TSEN54, TSLIG3C, TSTD1, TTC14, TTC39A, TTC9B, TTI1, TTK, TTPA, TUB, TUBA1B, TUBB, TUBB4A, TUBG1, TUBGCP4, TULP1, TYMS, TYRO3, U2AF1L4, UBA2, UBE2C, UBE2O, UBE2S, UBE2T, UCK2, UHRF1, ULK3, UMPS, UNC119, UNG, UQCRFS1, URB2, URI1, USF2, USP13, USP14, USP39, USP5, VAPB, VARS2, VAX1, VGF, VWA5B2, WDR43, WDR53, WDR62, WDR77, WDR88, WDSUB1, WNT3, XAB2, XK, XKR7, XPO5, XRCC2, XRCC3, XYLB, YDJC, YEATS2, YIF1B, YTHDF1, ZAR1, ZDHHC18, ZDHHC19, ZDHHC23, ZIC5, ZMYND19, ZNF114, ZNF146, ZNF165, ZNF280A, ZNF280B, ZNF507, ZNF565, ZNF567, ZNF639, ZNHIT3, ZPR1, ZW10, ZWILCH, ZWINT
